Paper: PMC9306066
Source: Rummagene, which extracts columns of genes from supplementary tables. Genes are given as human symbols even where the study used another organism, and not in the table's order.

Column: 12885_2022_9863_MOESM13_ESM.docx-0-ID
Caption: Additional file 13
Genes (42): ALYREF YTHDF1 IGF2BP2 IGF2BP3 BMAL2 WDR4 NSUN7 DNMT1 ANLN NSUN2 NSUN4 YTHDC1 VIRMA YTHDF2 NOP2 NSUN3 HNRNPC TET2 GAPDH NSUN6 HNRNPA2B1 RBM15 FAM53B YTHDF3 NSUN5 YTHDC2 DNMT3A DNMT3B ZC3H13 METTL3 ALKBH5 IGF2BP1 TET3 EIF3A WTAP YBX1 CDKN3 METTL16 TRDMT1 METTL1 FTO METTL14

Column: 12885_2022_9863_MOESM12_ESM.docx-0-Immune_checkpoints
Caption: Additional file 12
Genes (6): SIGLEC7 TNFRSF18 TNFSF14 HAVCR2 ADORA2A LAG3

Column: 12885_2022_9863_MOESM12_ESM.docx-0-Immune_checkpoints_1
Caption: Additional file 12
Genes (5): TNFRSF4 LGALS9 TIGIT CD200R1 ICOSLG

Column: 12885_2022_9863_MOESM12_ESM.docx-0-Immune_checkpoints_2
Caption: Additional file 12
Genes (5): KIR3DL1 CTLA4 SIGLEC15 TNFRSF9 TNFRSF14

Column: 12885_2022_9863_MOESM12_ESM.docx-0-Unnamed_3
Caption: Additional file 12
Genes (6): BTLA LAIR1 TNFRSF25 ICOS SIGLEC9 CD274

Column: 12885_2022_9863_MOESM12_ESM.docx-0-Unnamed_4
Caption: Additional file 12
Genes (5): TNFRSF8 CD40LG CD160 IDO2 PDCD1
